Paper: PMC11106271 (part 1 of 4)
Source: Rummagene, which extracts columns of genes from supplementary tables. Genes are given as human symbols even where the study used another organism, and not in the table's order.

Column: 41467_2024_48427_MOESM4_ESM.xlsx-Sup_Dataset_1-Unnamed_2
Genes (1709): AAAS, AACS, AAR2, AASS, ABCB10, ABCB7, ABCB8, ABCC1, ABCD1, ABCD3, ABCF2, ABHD12, ABHD16A, ABHD6, ABLIM1, ABLIM3, ACAD9, ACBD5, ACOT8, ACOT9, ACP2, ACSF3, ACSL3, ACSL4, ACTN1, ACTN4, ACTR10, ACTR2, ADAM10, ADAM15, ADAM17, ADAM9, ADISSP, ADNP2, ADPGK, ADSL, AFDN, AFG3L2, AGL, AGO2, AGPAT1, AGPAT2, AGPAT3, AGPAT4, AGPAT5, AGPS, AGTRAP, AHCTF1, AHNAK, ALCAM, ALDH18A1, ALDH3A2, ALDOA, ALG1, ALG11, ALG12, ALG2, ALG5, ALG9, AMFR, AMIGO2, AMOT, AMPD2, ANAPC1, ANAPC4, ANKLE2, ANKRD28, ANO10, ANO6, ANTXR1, ANTXR2, ANXA1, ANXA5, AP1B1, AP1M1, AP1S1, AP2A1, AP2A2, AP2B1, AP2M1, AP2S1, AP3D1, AP3M1, AP3S1, AP5Z1, API5, APLP2, APMAP, APOB, APP, APTX, AQR, ARF4, ARF5, ARF6, ARFGEF1, ARFGEF2, ARHGAP29, ARID1A, ARID1B, ARID2, ARID5B, ARL1, ARL6IP1, ARL6IP5, ARL6IP6, ARL8A, ARL8B, ARLN, ARMC10, ARMC6, ARMC8, ARMC9, ARMCX2, ARMH3, ASCC2, ASCC3, ASL, ASPH, ATAD1, ATL2, ATL3, ATN1, ATP13A1, ATP1A1, ATP1B1, ATP1B3, ATP2A2, ATP2B1, ATP2B3, ATP2B4, ATP2C1, ATP5F1B, ATP5MK, ATP5PB, ATP6AP1, ATP6AP2, ATP6V0A1, ATP6V0D1, ATP6V1C1, ATP6V1H, ATR, ATRIP, ATRN, ATXN10, ATXN2, ATXN2L, AUP1, AUTS2, AXIN1, AXL, B3GAT3, B4GALT1, B4GALT4, B4GALT7, B4GAT1, BAX, BAZ1B, BCAM, BCAP29, BCAP31, BCKDK, BCL2L1, BCLAF1, BKGD, BMP2K, BMS1, BNIP1, BNIP2, BPHL, BRCA1, BRCC3, BRD4, BRI3BP, BRPF1, BSG, BTAF1, BUB1B, BYSL, BZW1, BZW2, C1GALT1, C1GALT1C1, C1orf35, C2CD2, C5orf15, C6orf47, CA9, CAB39, CAD, CADM4, CALML5, CAMK2D, CAMK2G, CAMLG, CAMSAP2, CAND1, CANT1, CANX, CAPN1, CAPN2, CARM1, CARNMT1, CARS2, CASK, CASP14, CAT, CAV1, CBL, CBLL1, CBX4, CCAR2, CCDC47, CCNC, CCNK, CCNL1, CCNT1, CCNT2, CCSER2, CCT8, CD276, CD44, CD46, CD47, CD58, CD59, CD81, CD9, CDAN1, CDC20, CDC23, CDC42, CDC50A, CDCP1, CDH13, CDH2, CDH4, CDK12, CDK2, CDK7, CDK8, CDKAL1, CDS2, CDSN, CEBPZ, CEMIP2, CENPI, CENPL, CEP170, CERS2, CERS6, CHD1, CHD2, CHD4, CHD8, CHD9, CHERP, CHST11, CHST3, CHTOP, CIP2A, CISD2, CITED2, CKAP4, CKAP5, CLASP1, CLASP2, CLCC1, CLCN7, CLEC16A, CLGN, CLIC4, CLK1, CLK3, CLK4, CLMN, CLMP, CLN5, CLN6, CLPTM1, CLPTM1L, CLSTN1, CLTC, CLUH, CMTM6, CMTR1, CMTR2, CNOT1, CNOT11, CNP, CNTNAP1, COA1, COG1, COG7, COG8, COMT, COPA, COPB1, COPG1, COPS3, COPZ1, COX18, COX4I1, CPD, CPEB4, CPSF3, CPSF7, CPT1A, CREB5, CRELD1, CS, CSE1L, CSNK1G2, CSNK2A2, CSPG4, CSTA, CTCF, CTNNA1, CTNNAL1, CTNNB1, CTSD, CUL1, CUL2, CUL4B, CUX1, CWC22, CXADR, CYB561D2, CYB5B, CYB5R3, CYBRD1, CYC1, CYCS, CYFIP1, CYFIP2, CYP20A1, CYP27C1, CYP2U1, CYP51A1, CYRIB, DAD1, DAG1, DCAF1, DCAKD, DCBLD2, DCD, DCPH1, DCPS, DDB1, DDOST, DDR1, DDR2, DDRGK1, DDX42, DDX60L, DEGS1, DENND4C, DERL1, DERL2, DGKE, DHCR24, DHCR7, DHRS7, DHRS7B, DHTKD1, DHX15, DHX30, DHX36, DHX9, DIPK1A, DLG5, DLX6, DNAAF5, DNAJB12, DNAJB14, DNAJC1, DNAJC10, DNAJC13, DNAJC16, DNAJC25, DNAJC30, DNAJC5, DOCK1, DOCK10, DOCK11, DOCK5, DOCK7, DOP1B, DPM1, DPP9, DPY19L1, DRG2, DROSHA, DSC1, DSG1, DSG2, DSP, DST, DTNA, DUSP11, DYNC1H1, DYNC1I2, DYRK1A, DYSF, ECE1, EEA1, EEF1G, EEF2, EFCAB14, EFNB1, EFNB2, EFR3A, EFTUD2, EGFR, EHD1, EHD2, EIF2AK4, EIF2B5, EIF3A, EIF3E, EIF3K, EIF3L, EIF3M, EIF4G1, EIF4G2, EIPR1, ELAC2, ELMO2, ELMOD2, ELOA, ELOVL1, ELOVL5, EMB, EMC1, EMC3, EMC4, EMC8, EMD, ENDOD1, ENO1, EPG5, EPHA2, EPHB2, EPHB4, EPHX1, EPM2AIP1, EPRS1, ERAP1, ERBB2, ERC2, ERCC2, ERCC4, ERGIC1, ERGIC2, ERGIC3, ERLIN1, ERMP1, ERP44, ESYT1, ESYT2, ETNK1, EVA1A, EVA1B, EVI5, EVI5L, EXOC2, EXOC3, EXOC4, EXOC5, EXOC6, EXOC6B, EXOC8, EXOSC7, EXT2, EXTL3, F11R, F3, FABP5, FADS1, FADS2, FAF2, FAM120A, FAM120B, FAM120C, FAM162A, FAM171A1, FAM193A, FAM20B, FAM20C, FAM234A, FAM3A, FAM3C, FAM76B, FAM8A1, FANCA, FANCD2, FANCI, FAP, FAR1, FAR2, FARS2, FASN, FASTKD2, FASTKD4, FASTKD5, FBH1, FBL, FBRS, FBXO11, FBXO21, FDFT1, FDPS, FGFRL1, FHOD1, FLNA, FLNB, FLNC, FLOT1, FLOT2, FMNL1, FMNL3, FNDC3A, FNDC3B, FOCAD, FOXC2, FOXF2, FOXJ3, FOXP1, FRMD4A, FRMD5, FRYL, FTSJ3, FUT8, GALNT1, GALNT2, GALNT7, GANAB, GAPDH, GAPVD1, GATA6, GBE1, GBF1, GCN1, GDE1, GEMIN4, GEMIN5, GEMIN8, GET4, GFPT1, GGT7, GHDC, GHITM, GK, GLE1, GLG1, GLI3, GLIPR1, GLMN, GLT8D1, GLT8D2, GLTP, GNA11, GNAI2, GNAQ, GNAS, GNE, GNPAT, GOLGA5, GOLGA7, GOLGB1, GOLIM4, GOLM1, GOLM2, GOLT1B, GOSR1, GOSR2, GPAA1, GPAM, GPAT4, GPATCH8, GPC6, GPI, GPR180, GPX8, GRAMD1A, GRAMD2B, GRN, GSX2, GTF2A1, GTF2H4, GTF3C1, GTF3C3, GTF3C4, GTPBP4, GYS1, GZF1, H1-2, H1-5, H4C1, H6PD, HACD2, HACD3, HACL2, HAGH, HAT1, HCFC1, HDAC6, HEATR1, HEATR3, HEATR5B, HEATR6, HELLS, HELZ, HERC4, HERPUD1, HERPUD2, HFE, HINT1, HIP1R, HK1, HK2, HLA-A, HLA-B, HLA-C, HM13, HMOX1, HMOX2, HNRNPL, HNRNPU, HRCT1, HS2ST1, HSD17B11, HSD17B12, HSD17B7, HSDL1, HSP90AA1, HSP90AB1, HSP90B1, HSPA5, HSPA9, HSPD1, HUWE1, HYCC1, IARS1, IARS2, ICMT, IDE, IFIT5, IGF1R, IGF2BP2, IGF2R, IGSF3, IGSF8, ILF2, INF2, INO80, INPP5K, INTS1, INTS14, INTS2, INTS3, INTS5, INTS7, INTS8, IPO11, IPO13, IPO4, IPO5, IPO7, IPO8, IPO9, IQCB1, IQGAP1, IQGAP3, IQSEC1, IQSEC2, IRS1, ITFG1, ITGA11, ITGA2, ITGA3, ITGA4, ITGA5, ITGA6, ITGA7, ITGAV, ITGB1, ITGB5, ITGB8, ITM2B, ITM2C, ITPR1, ITPR2, ITPR3, ITPRIP, JAGN1, JAM2, JARID2, JMJD1C, JUP, KCNMA1, KCNN4, KDSR, KIAA0319L, KIAA1549L, KIAA2013, KIF14, KIFAP3, KIRREL1, KMT2E, KPNA2, KPNB1, KTN1, LAMB2, LAMP1, LAMP2, LAMTOR1, LANCL1, LARS2, LBR, LCLAT1, LDHA, LDHB, LDLR, LEMD2, LEMD3, LETM1, LETMD1, LIMD1, LMAN1, LMAN2, LMAN2L, LMF2, LMNA, LNPEP, LOX, LPCAT1, LPCAT2, LPCAT4, LPGAT1, LPXN, LRBA, LRCH1, LRCH4, LRP1, LRP8, LRPAP1, LRPPRC, LRRC41, LRRC59, LRRC8E, LSS, LTA4H, LTAP1, LTN1, LYSMD3, LYZ, M6PR, MACF1, MACO1, MACROH2A1, MAD2L1, MAGED2, MAGT1, MALT1, MAN1A1, MAN1A2, MAN1B1, MAN2A1, MANBAL, MANEA, MAP4, MAP4K4, MAPK1, MARCHF5, MARF1, MARVELD1, MAVS, MAZ, MBOAT7, MCAM, MCAT, MCM2, MCU, MCUB, MDN1, MEAK7, MECP2, MED16, MED23, MED24, MEPCE, MEST, MET, METAP1D, METTL17, MFF, MFN1, MFN2, MGAT1, MGAT2, MGAT4B, MGST1, MIA2, MIA3, MICAL2, MIGA1, MIS12, MKI67, MLEC, MME, MMP14, MMS19, MNT, MOB2, MOB3A, MOGS, MON2, MORF4L1, MORF4L2, MOSPD1, MOSPD2, MOV10, MPDU1, MPZL1, MRC2, MRPS27, MRS2, MT-CO2, MTCH1, MTCH2, MTCL1, MTDH, MTM1, MTMR1, MTMR12, MTMR14, MTMR2, MTMR6, MTNAP1, MTOR, MTPAP, MTREX, MTRR, MTX1, MVK, MXRA7, MXRA8, MYBBP1A, MYCBP2, MYH10, MYH9, MYO18A, MYO18B, MYO1B, MYO1C, MYO5A, MYO9B, MYOF, NAA15, NAA25, NAA35, NAA40, NARS1, NAT10, NAT14, NBAS, NCAPD2, NCAPD3, NCAPG, NCAPG2, NCBP1, NCDN, NCEH1, NCKAP1, NCKIPSD, NCLN, NCOR2, NCSTN, NDC1, NDC80, NDUFA9, NDUFB3, NDUFB5, NDUFB8, NDUFC2, NDUFS2, NELFB, NEMP1, NF1, NFIX, NFXL1, NHS, NID2, NIPBL, NLK, NMNAT3, NNT, NOC2L, NOC3L, NOC4L, NOL11, NOL6, NOM1, NONO, NOP14, NOP56, NOP58, NOP9, NOTCH2, NPC1, NPM1, NR2F1, NR3C1, NR4A3, NRDC, NRDE2, NRM, NRP1, NRP2, NSDHL, NSRP1, NT5C2, NT5DC2, NT5E, NUDT19, NUFIP2, NUP107, NUP155, NUP160, NUP188, NUP205, NUP210, NUP43, NUP85, NUP93, NUP98, OCLN, OCRL, ODR4, OGA, OGDH, OGT, OMA1, ORC2, ORC3, ORC4, ORC5, OSBP, OSBPL8, OXA1L, P4HB, P4HTM, PAFAH1B1, PAFAH1B3, PAK1IP1, PALD1, PAM, PARL, PARP16, PARVA, PARVB, PBXIP1, PCDHGA11, PCDHGB7, PCDHGC3, PCID2, PCYOX1, PCYOX1L, PDE5A, PDGFRB, PDIA3, PDS5A, PDS5B, PDZD8, PELP1, PES1, PEX10, PEX11B, PEX12, PEX13, PEX2, PEX26, PEX3, PFKL, PFKP, PGAP4, PGD, PGK1, PGM1, PGM3, PGRMC1, PGRMC2, PHB1, PHF3, PHF6, PHKA1, PHKA2, PHKB, PHLDA1, PI4K2A, PI4KA, PICALM, PIGG, PIGK, PIGS, PIGT, PIK3C2A, PIK3CA, PIK3R4, PITHD1, PITRM1, PKD2, PKM, PKMYT1, PKN1, PKN2, PKP2, PLD1, PLD3, PLEC, PLGRKT, PLK2, PLOD1, PLOD2, PLOD3, PLRG1, PLS3, PLXNA1, PLXNB2, PNN, PNPLA6, PODXL, POLE, POLR1A, POLR1B, POMGNT1, POR, PPIA, PPIB, PPP1R10, PPP2R1A, PPP2R5A, PPP2R5C, PPP2R5D, PPP2R5E, PPP3CA, PPP3CB, PPP4R3A, PPP4R3B, PPP5C, PPP6R2, PPP6R3, PRAF2, PRCP, PRDX1, PREB, PRKAA1, PRKDC, PRMT5, PROCR, PRORP, PRP4K, PRPF38A, PRPF38B, PRPF40A, PRPF8, PRR14L, PRXL2A, PSAP, PSMD1, PSMD13, PSMD2, PSMD3, PSMD6, PSME2, PSME4, PTBP1, PTCD2, PTCD3, PTDSS1, PTDSS2, PTGFRN, PTK2, PTK7, PTPN1, PTPN14, PTPN2, PTPN23, PTPRA, PTPRE, PTPRF, PTPRK, PTPRS, PTRH2, PTTG1IP, PUM1, PVR, PWP2, PXMP2, PYGB, QPCTL, QRICH1, QSOX1, QSOX2, QTRT2, RAB10, RAB11FIP5, RAB12, RAB13, RAB14, RAB18, RAB1A, RAB1B, RAB21, RAB22A, RAB27A, RAB27B, RAB29, RAB2A, RAB2B, RAB31, RAB32, RAB34, RAB35, RAB38, RAB3B, RAB3GAP1, RAB3GAP2, RAB43, RAB5A, RAB5B, RAB5C, RAB5IF, RAB6A, RAB7A, RAB8A, RAB8B, RAB9A, RABAC1, RABGAP1, RABGAP1L, RABGGTB, RALGAPA1, RALGAPB, RANBP2, RANBP6, RAP1GDS1, RAP2B, RARS1, RASA1, RB1, RBL1, RBM15B, RBM27, RBM33, RBM7, RDH10, RDH11, RDH14, REEP3, REEP4, REEP5, REEP6, RELCH, RELL1, REPIN1, RER1, RERE, RETREG3, RETSAT, RFC5, RFT1, RFX1, RFX3, RHBDD2, RHBDD3, RHOA, RHOBTB2, RHOBTB3, RHOG, RHOT1, RHOT2, RIC8A, RICTOR, RIF1, RINT1, RLF, RMC1, RMND1, RMP64, RNF111, RNF123, RNF185, RNF213, RNF5, RNPEP, RNPS1, ROBO1, RPAP1, RPL10, RPL10A, RPL13, RPL14, RPL15, RPL18, RPL18A, RPL19, RPL21, RPL23A, RPL24, RPL27A, RPL28, RPL29, RPL3, RPL34, RPL35, RPL36, RPL4, RPL5, RPL6, RPL7, RPL7A, RPL8, RPN1, RPN2, RPP40, RPS2, RPS23, RPS4X, RPS6, RPS6KA1, RPS6KA3, RPS6KA4, RPS8, RPTOR, RRAS, RRBP1, RRN3, RRP1, RRP12, RRP1B, RSBN1, RSL1D1, RSPRY1, RTN3, RTN4, RUSF1, S100A6, S100A9, SACM1L, SAFB, SAFB2, SARAF, SART3, SBF1, SBSN, SCAMP1, SCAMP2, SCAMP3, SCAMP4, SCAP, SCARB1, SCARB2, SCCPDH, SCD, SCD5, SCFD2, SCLY, SDAD1, SDC4, SDF2, SDF2L1, SDHC, SEC11A, SEC16A, SEC22A, SEC22B, SEC31A, SEC61A1, SEC61B, SEC61G, SEC62, SEC63, SEL1L, SELENOI, SELENOS, SELENOT, SEMA7A, SENP1, SERBP1, SERPINH1, SETX, SF1, SF3A2, SF3A3, SF3B1, SF3B4, SFPQ, SFXN1, SFXN3, SGPL1, SGPP1, SH3BP4, SIN3A, SIN3B, SKIC3, SLC16A1, SLC16A3, SLC1A5, SLC20A1, SLC25A1, SLC25A11, SLC25A12, SLC25A16, SLC25A17, SLC25A19, SLC25A3, SLC25A4, SLC25A46, SLC25A5, SLC25A6, SLC27A1, SLC27A4, SLC29A1, SLC2A1, SLC30A1, SLC30A7, SLC30A9, SLC33A1, SLC35B2, SLC35E1, SLC35G2, SLC38A10, SLC38A2, SLC39A10, SLC39A6, SLC39A7, SLC3A2, SLC43A3, SLC44A2, SLC4A2, SLC4A7, SLC7A5, SLF2, SLMAP, SMAD4, SMAD5, SMARCA5, SMARCC1, SMARCC2, SMIM13, SMPD4, SMS, SNRNP200, SNX13, SNX14, SOAT1, SOD2, SORT1, SOS1, SOWAHC, SPATA7, SPCS1, SPCS2, SPCS3, SPG7, SPRYD7, SPTAN1, SPTBN1, SPTBN5, SPTLC1, SQLE, SREBF1, SREBF2, SRPRA, SRPRB, SRRM2, SSR3, SSR4, ST7, STAG2, STAMBP, STAMBPL1, STAT1, STAT2, STAT3, STBD1, STIM1, STIM2, STOM, STRIP1, STRIP2, STT3A, STT3B, STX10, STX12, STX18, STX1B, STX2, STX3, STX4, STX5, STX6, STX7, STX8, STXBP1, SUMO1, SUMO2, SUN1, SUN2, SUPT16H, SUPV3L1, SURF4, SV2A, SYMPK, SYNE1, SYNGAP1, SYNGR2, SYT1, SYVN1, TAF2, TAF6L, TANC1, TANGO6, TAOK3, TAP1, TAP2, TAPBP, TARS1, TBC1D1, TBC1D10A, TBC1D10B, TBC1D12, TBC1D13, TBC1D14, TBC1D15, TBC1D17, TBC1D2, TBC1D20, TBC1D22A, TBC1D23, TBC1D24, TBC1D2B, TBC1D31, TBC1D4, TBC1D5, TBC1D8B, TBC1D9B, TBCD, TBK1, TBL2, TBL3, TDP1, TEAD3, TECR, TELO2, TENM4, TEX10, TEX2, TEX264, TFB2M, TFIP11, TFRC, TGFBR1, TGM2, TGOLN2, THAP12, THEM6, THOC1, THOC2, THRAP3, THY1, TIMELESS, TIMM21, TKT, TM9SF2, TM9SF3, TM9SF4, TMBIM6, TMCC3, TMCO1, TMED1, TMED10, TMED2, TMED5, TMED9, TMEM106B, TMEM109, TMEM115, TMEM123, TMEM126B, TMEM131, TMEM165, TMEM167B, TMEM201, TMEM205, TMEM209, TMEM214, TMEM230, TMEM237, TMEM245, TMEM33, TMEM35A, TMEM38B, TMEM43, TMEM59, TMEM65, TMEM9, TMEM97, TMLHE, TMPO, TMPPE, TMT1B, TMTC3, TMUB1, TMUB2, TMX1, TMX2, TMX3, TMX4, TNFRSF10B, TNPO1, TNPO3, TOP1, TOP2A, TOR1AIP2, TOR4A, TPBG, TPI1, TRA2A, TRAM1, TRAM2, TRHDE, TRIM25, TRIO, TRIP12, TRIQK, TRMT1L, TRRAP, TSC1, TSC2, TSC22D1, TSN, TSPAN3, TTC27, TTC39C, TTC7B, TTI1, TTI2, TTLL12, TTYH3, TUBGCP2, TUBGCP3, TUBGCP5, TUSC3, TUT4, TWF1, TXN, TXNDC12, U2SURP, UBA1, UBA7, UBAC2, UBAP2, UBE2J1, UBE3C, UBE4A, UBE4B, UBR1, UBR2, UBR3, UBR4, UBXN4, UGGT1, UGT8, UNC50, UQCC1, URB1, URB2, USE1, USO1, USP24, USP30, USP34, USP38, USP39, USP42, USP54, USP6NL, USP9X, UTP20, UTP4, UTP6, UTRN, VAC14, VAMP2, VAMP3, VAMP4, VAMP5, VAMP7, VAPA, VAPB, VARS1, VARS2, VAT1, VDAC2, VDAC3, VEZT, VGLL3, VIM, VIRMA, VMA12, VMP1, VPS11, VPS13A, VPS26A, VPS29, VPS35, VPS35L, VPS50, VPS51, VPS52, VRK2, VTI1A, VTI1B, WAC, WASHC4, WASHC5, WDR1, WDR18, WDR24, WDR3, WDR33, WDR36, WDR6, WDR75, WDR83OS, WDR91, WDTC1, WFS1, WLS, XAB2, XPC, XPNPEP1, XPO1, XPO4, XPO5, XPO6, XPO7, XPOT, XRN1, XRN2, YARS2, YBX1, YIF1A, YIF1B, YIPF3, YIPF4, YIPF5, YIPF6, YKT6, YME1L1, YTHDC1, YWHAZ, YY1, YY2, ZCCHC10, ZDHHC13, ZEB2, ZFC3H1, ZFP37, ZFPL1, ZFYVE27, ZIC2, ZKSCAN1, ZMPSTE24, ZMYND11, ZNF106, ZNF143, ZNF146, ZNF160, ZNF260, ZNF275, ZNF280C, ZNF281, ZNF316, ZNF319, ZNF384, ZNF420, ZNF425, ZNF451, ZNF462, ZNF532, ZNF574, ZNF598, ZNF609, ZNF646, ZNF652, ZNF655, ZNF667, ZNF768, ZNF800, ZNF845, ZNF865, ZSCAN2, ZSWIM8, ZW10, ZYG11B

Column: 41467_2024_48427_MOESM5_ESM.xlsx-Sup_Dataset_2-Unnamed_2
Genes (903): AAAS, AAR2, ABCB10, ABCB7, ABCB8, ABCD1, ABCD3, ABCF2, ABHD12, ABHD16A, ACP2, ACSL3, ACTN1, ACTN4, ADAM10, ADAM17, ADAM9, ADPGK, AFDN, AFG3L2, AGPAT5, AGPS, AGTRAP, AHCTF1, ALCAM, ALDH18A1, ALDH3A2, ALDOA, ALG1, ALG5, ALG9, AMIGO2, ANAPC1, ANO10, ANTXR2, ANXA1, ANXA5, AP1M1, AP2A1, AP2A2, AP2B1, AP2S1, AP3D1, AP3S1, APLP2, APMAP, APTX, AQR, ARF4, ARF5, ARFGEF1, ARG1, ARID1B, ARID5B, ARL1, ARL6IP1, ARL6IP5, ARL8B, ARLN, ARMC9, ARMH3, ASCC2, ASPH, ATL2, ATL3, ATN1, ATP13A1, ATP1A1, ATP1B1, ATP1B3, ATP2A2, ATP2C1, ATP5F1A, ATP5F1B, ATP6AP1, ATP6AP2, ATP6V0C, ATP6V1H, ATXN10, ATXN2L, AUP1, AUTS2, AXIN1, AXL, B4GAT1, BAK1, BARD1, BAX, BCAM, BCAP29, BCAP31, BCL2L1, BMP2K, BNIP1, BRD4, BRI3BP, BSG, BTAF1, BZW2, C1GALT1C1, C1orf35, C5orf15, CAD, CADM1, CALML5, CAMK2G, CAMLG, CAND1, CANX, CAPN1, CAPN2, CARS2, CASP14, CAT, CAV1, CBL, CBLL1, CBX4, CCNL1, CCNT1, CCNT2, CCNY, CCT8, CD276, CD44, CD47, CD63, CD81, CD9, CDC20, CDC42, CDCP1, CDH2, CDH6, CDIPT, CEMIP2, CEP170, CERS2, CHD1, CHD2, CHD8, CHERP, CHST3, CIP2A, CKAP4, CKAP5, CLASP1, CLASP2, CLCC1, CLGN, CLK1, CLK3, CLMP, CLPTM1, CLTC, CLUH, CNEP1R1, CNOT1, CNTNAP1, COMT, COPA, COPB1, COPG1, COPS3, COPZ1, COX15, COX18, CPD, CPEB4, CPSF7, CPT1A, CREB5, CSE1L, CSPG4, CTCF, CTDNEP1, CTNNB1, CTSD, CUL4B, CYB5B, CYB5R3, CYCS, CYFIP1, CYP20A1, CYP2U1, CYP51A1, CYRIB, DAD1, DAG1, DCAF1, DCBLD2, DCD, DDOST, DDR2, DDRGK1, DDX42, DERL1, DGKE, DHCR24, DHCR7, DHRS7, DHX15, DHX30, DHX9, DLX6, DNAAF5, DNAJB12, DNAJC1, DNAJC13, DNAJC16, DNAJC25, DNAJC30, DOCK7, DPP9, DSC1, DSG1, DSG2, DSP, DUSP11, DYNC1H1, DYRK1A, EEF1G, EGFR, EHD2, EIF3A, EIF3E, EIF3L, EIF4G1, EIF4G2, ELAC2, ELMOD2, ELOVL1, EMC3, EMC4, EMC6, EMC8, EMD, EPHA2, EPHB2, EPHX1, EPM2AIP1, ERC2, ERGIC1, ERGIC2, ERGIC3, ESYT1, ESYT2, ETNK1, EXOC2, EXOC4, EXOC6, EXOC6B, EXOC8, F11R, F3, FADS2, FAM120A, FAM120C, FAM20B, FAM3C, FAM76B, FANCD2, FANCI, FAP, FAR1, FAR2, FARS2, FASN, FASTKD2, FASTKD5, FBRS, FDFT1, FDPS, FGFRL1, FHOD1, FLNA, FLNC, FLOT1, FLOT2, FNDC3B, FOCAD, FOXC2, FOXF2, FOXJ3, FUT8, GALNT2, GALNT7, GANAB, GAPDH, GAPVD1, GATA6, GBE1, GBF1, GCN1, GEMIN4, GEMIN5, GHITM, GLG1, GLMN, GLT8D1, GNAI2, GNAS, GOLGA5, GOLGB1, GOLIM4, GOLM2, GOLT1B, GOSR2, GPAA1, GPAT4, GPATCH8, GPI, GPR180, GPX8, GSDMA, GTF2A1, GTF2H4, GTF3C3, H1-2, H1-5, H4C1, HACD2, HACD3, HAT1, HEATR1, HEATR3, HEATR6, HELZ, HERC4, HINT1, HK1, HLA-C, HM13, HMOX2, HNRNPL, HNRNPU, HSD17B12, HSDL1, HSP90AA1, HSP90AB1, HSPA5, HUWE1, IARS1, IGF2BP2, IGSF8, ILF2, INF2, INTS1, INTS2, INTS3, INTS8, IPO11, IPO4, IPO5, IPO7, IPO8, IPO9, IQSEC1, IQSEC2, ITGA11, ITGA2, ITGA3, ITGA5, ITGA6, ITGAV, ITGB1, ITGB5, ITPR3, ITPRIP, JAGN1, JMJD1C, JUP, KIRREL1, KPNA2, KPNB1, KTN1, LAMB2, LAMP1, LAMP2, LANCL1, LBR, LDHA, LDHB, LDLR, LEMD2, LEMD3, LETM1, LETMD1, LMAN1, LMAN2, LMAN2L, LMNA, LNPEP, LOX, LPCAT1, LPCAT2, LRBA, LRCH1, LRP1, LRP10, LRPAP1, LRPPRC, LRRC59, LSS, LYZ, M6PR, MACF1, MACROH2A1, MAD2L1, MAGT1, MAN1A2, MAN1B1, MAN2A1, MANBAL, MAVS, MBOAT7, MCAT, MCU, MCUB, MEAK7, MECP2, MED16, MED17, MED23, MED24, MEPCE, MET, MFN2, MGAT1, MGAT2, MIA2, MIA3, MICAL2, MLEC, MME, MMP14, MMS19, MOB2, MOGS, MORF4L2, MPDU1, MPZL1, MRC2, MSN, MT-CO2, MTCH1, MTCH2, MTDH, MTMR1, MTOR, MTPAP, MTX1, MXRA8, MYADM, MYBBP1A, MYH9, MYO1C, MYOF, NAA25, NAA35, NAT10, NCAPD2, NCAPD3, NCAPG, NCAPG2, NCBP1, NCDN, NCEH1, NCKAP1, NCKIPSD, NCLN, NCOR2, NCSTN, NDC1, NDUFA9, NDUFB3, NDUFB8, NELFB, NFIX, NLK, NNT, NOC2L, NOC3L, NOC4L, NOL11, NOL6, NOM1, NONO, NOP14, NOP56, NOP9, NOTCH2, NPEPPS, NRDC, NRP1, NSDHL, NT5DC2, NT5E, NUFIP2, NUP107, NUP155, NUP160, NUP188, NUP205, NUP43, NUP85, NUP93, ORC3, ORC5, ORMDL1, OSBPL8, OXA1L, P4HB, PAFAH1B1, PAFAH1B3, PARL, PARVA, PBXIP1, PCDHGC3, PCID2, PCNA, PDIA3, PDS5A, PDS5B, PDZD8, PELP1, PES1, PEX11B, PEX12, PEX13, PGAP4, PGK1, PGRMC1, PGRMC2, PHF6, PHKB, PHLDA1, PIGG, PIGK, PIGS, PIP, PKD2, PKM, PKMYT1, PLEC, PLGRKT, PLK2, PLOD1, PLRG1, PLXNB2, PNN, POR, PPP1R10, PPP2R1A, PPP2R5A, PPP2R5C, PPP2R5D, PPP2R5E, PPP4R3A, PPP6R3, PRAF2, PRDX3, PREB, PRKDC, PROCR, PRP4K, PRPF40A, PRPF8, PRXL2A, PSAP, PSMD1, PSMD13, PSMD2, PSMD3, PSMD6, PSME4, PTBP1, PTDSS1, PTK7, PTPRF, PTRH2, PVR, PWP2, PXMP2, QSOX1, QSOX2, RAB10, RAB13, RAB14, RAB18, RAB1A, RAB1B, RAB21, RAB27A, RAB2A, RAB32, RAB34, RAB35, RAB3B, RAB3GAP2, RAB5A, RAB5B, RAB5C, RAB6A, RAB7A, RAB8A, RAB8B, RABAC1, RABGAP1, RABGGTB, RANBP2, RANBP6, RARS1, RB1, RBM15B, RBM33, RBM7, RDH11, REEP3, REEP5, RELCH, REPIN1, RER1, RERE, RETSAT, RFX1, RHOG, RIF1, RINT1, RMND1, RMP64, RNF111, RNF185, RNPS1, RPAP1, RPL10A, RPL13, RPL15, RPL18, RPL18A, RPL19, RPL23A, RPL24, RPL27A, RPL29, RPL3, RPL35, RPL4, RPL6, RPL7, RPL8, RPN1, RPN2, RPS8, RPTOR, RRBP1, RRP1, RRP12, RTN3, RTN4, RUSF1, S100A7, S100A9, SAAL1, SACM1L, SAFB2, SCAMP1, SCAMP2, SCAMP3, SCARB1, SCARB2, SCCPDH, SCD, SCD5, SCFD2, SDAD1, SDF2, SDF2L1, SEC11A, SEC22B, SEC61B, SEC61G, SEC62, SEC63, SEL1L, SELENOT, SENP1, SF1, SF3A2, SF3B1, SF3B4, SFPQ, SGPL1, SIGMAR1, SIN3A, SKIC3, SLC16A1, SLC16A3, SLC1A5, SLC25A16, SLC25A3, SLC25A5, SLC25A6, SLC27A1, SLC27A4, SLC29A1, SLC2A1, SLC30A1, SLC30A7, SLC30A9, SLC35B2, SLC35E1, SLC38A2, SLC39A10, SLC39A14, SLC39A6, SLC39A7, SLC3A2, SLC4A7, SLC75A1, SLC7A5, SMAD2, SMAD3, SMPD4, SNRNP200, SOAT1, SPCS2, SPCS3, SPTBN1, SPTLC1, SPTLC2, SQLE, SRPRB, SRRM2, SSR3, SSR4, STAG2, STAT1, STAT2, STAT3, STIM1, STIM2, STING1, STOM, STRIP1, STRIP2, STT3A, STT3B, STX10, STX12, STX18, STX3, STX4, STX5, STX7, STX8, SUMO1, SUMO2, SUN1, SUN2, SURF4, SYMPK, SYNGAP1, TAF2, TAP1, TAP2, TBC1D10B, TBC1D13, TBC1D15, TBC1D17, TBC1D2, TBC1D20, TBC1D23, TBC1D2B, TBC1D4, TBC1D5, TBC1D9B, TBCD, TBL3, TECR, TELO2, TEX10, TEX2, TEX264, TFIP11, TFRC, TGM2, THEM6, THOC2, TIMM21, TM9SF3, TMBIM6, TMCO1, TMED1, TMED10, TMED9, TMEM106B, TMEM109, TMEM123, TMEM165, TMEM201, TMEM205, TMEM209, TMEM214, TMEM230, TMEM237, TMEM33, TMEM43, TMEM97, TMPO, TMUB1, TMUB2, TMX1, TMX2, TMX3, TMX4, TNPO1, TNPO3, TOP1, TOR4A, TPBG, TRHDE, TRIO, TRIP12, TSC2, TSC22D1, TSN, TSPO, TTI2, TUBGCP3, TUSC3, TXNDC12, TXNDC15, UBA1, UBAC2, UBAP2, UBE3C, UBE4A, UBE4B, UBR1, UBR2, UBR4, UGT8, UQCC1, UQCR10, URB2, USE1, USO1, USP34, USP39, USP9X, UTP20, UTP4, UTP6, VAC14, VAMP3, VAMP5, VAMP7, VAPA, VAPB, VARS1, VAT1, VDAC2, VGLL3, VIM, VMA21, VMP1, VPS35, VPS35L, VPS52, VTI1A, VTI1B, WASHC4, WASHC5, WDR1, WDR18, WDR3, WDR36, WDR6, WFS1, WLS, XPO1, XPO4, XPO5, XPO7, XPOT, YIF1A, YIF1B, YIPF3, YIPF4, YIPF5, YKT6, YTHDC1, YWHAZ, YY1, YY2, ZCCHC10, ZIC2, ZMPSTE24, ZNF143, ZNF281, ZNF800, ZW10
